Paper: PMC13547483
Gene lists read by software from the paper's tables and supplementary files (Rummagene). Names were converted to human gene symbols, whatever the organism studied; row order is not kept.

Column: v1.xml-TABLE_1-Unnamed_1
Genes (6): ABCA12, COL7A1, KRT14, LAMB3, SPINK5, TGM1
